Source: Rummagene, which extracts columns of genes from supplementary tables. Genes are given as human symbols even where the study used another organism, and not in the table's order.

Genes (14): WDR6, WDR5, PSMB3, PSMD6, HSPA4L, AHSA1, NDRG3, PSMA2, UBE2L3, USP9X, PSMC4, FAF2, SAE1, PSMC5
Column: 41467_2024_54476_MOESM1_ESM.pdf-36-Unnamed_0

Paper: PMC11739382
